Paper: PMC13305397 (part 5 of 5)
Source: Rummagene, which extracts columns of genes from supplementary tables. Genes are given as human symbols even where the study used another organism, and not in the table's order.

Column: sj-xlsx-4-cbm-10.1177_18758592261463305.xlsx-Saliva_DEGs-NUDT19
Genes (2242): ABCA13, ABCC10, ABCC11, ABCD1, ABCD3, ABHD1, ABHD12, ABHD17B, ABI1, ABLIM2, ABRACL, ABTB2, ABTB3, ACAA2, ACAD10, ACAP2, ACBD3, ACOXL, ACP3, ACRV1, ACSL3, ACSL6, ACTR3, ADAM10, ADAM11, ADAM17, ADAMTS3, ADAMTS6, ADARB1, ADAT1, ADCY10, ADCY9, ADH4, ADK, ADNP, ADNP2, AEBP1, AEBP2, AFF2, AFG3L2, AGO2, AGTPBP1, AHNAK2, AKAP5, AKAP6, AKAP8, AKIRIN2, AKR1C1, AKR1C2, ALDH1A3, ALDH9A1, ALDOA, ALG5, ALOX15, ALPK1, AMDHD1, AMMECR1, AMN1, AMOTL1, AMZ2, ANAPC5, ANGPTL1, ANGPTL7, ANK1, ANK3, ANKFY1, ANKHD1, ANKHD1-EIF4EBP3, ANKIB1, ANKLE2, ANKRD11, ANKRD12, ANKRD36B, ANKRD37, ANKRD45, ANKS1A, ANO10, ANP32E, ANTXR2, ANXA1, ANXA2, ANXA7, AP1M1, AP1S3, AP2A2, AP3M1, AP4B1, AP5Z1, APBA2, APBB1IP, API5, APLNR, APOC2, AQP2, ARAP2, AREG, ARFGEF2, ARFGEF3, ARFIP1, ARHGAP11B, ARHGAP18, ARHGAP20, ARHGAP24, ARHGAP35, ARHGAP5, ARHGEF12, ARHGEF26, ARHGEF5, ARHGEF7, ARID5B, ARL11, ARL17A, ARL17B, ARL4A, ARL5B, ARL6IP1, ARL6IP4, ARL6IP6, ARMC1, ARMCX4, ARPC5L, ARPP19, ARPP21, ARTN, ASAP1, ASAP2, ASB6, ASCC2, ASIC1, ASIC5, ASPM, ATAD2, ATF5, ATF6B, ATG101, ATM, ATN1, ATOH7, ATOH8, ATP10D, ATP11A, ATP13A3, ATP1B1, ATP2A3, ATP2B3, ATP6V1A, ATP6V1B2, ATP6V1C1, ATP6V1C2, ATP6V1D, ATP8A2, ATP8B3, ATP8B4, ATR, ATXN3, AURKAIP1, AVL9, AXDND1, AXIN2, AZI2, AZIN1, B4GALT1, B4GALT3, B4GALT4, BACE2, BACH1, BAG3, BAGE, BAHD1, BANK1, BAZ1B, BAZ2A, BBIP1, BCAP29, BCAR3, BCAT2, BCHE, BCL6B, BCLAF1, BCOR, BEND7, BEST1, BICD2, BIRC3, BLACAT1, BLZF1, BMAL2, BMI1, BMP10, BMP2K, BNIP3, BNIP3L, BNIPL, BORCS6, BPGM, BRAF, BRF1, BRIX1, BRWD1, BTBD8, BTF3L4, BTLA, BUB1B, BUB3, BUD23, BZW1, C10orf62, C11orf96, C19orf25, C1D, C1GALT1, C1QTNF3, C1orf116, C1orf52, C1orf56, C20orf173, C21orf91, C2orf68, C2orf76, C2orf81, C3orf38, C4A, C4B, C4B_2, C5orf22, C5orf24, C5orf63, C6orf120, C6orf132, C6orf89, C7orf57, C8A, C8orf76, CA3, CAB39, CABLES1, CACNA1C, CACNA1I, CACNA1S, CACNA2D3, CACNB3, CACNG8, CADM3, CALB2, CALCR, CALHM5, CALM1, CALM2, CALM3, CALML4, CALU, CAMK2N1, CAMSAP1, CAPN14, CAPN2, CAPNS2, CAPRIN1, CAPZA2, CARD16, CARS2, CASP10, CASP14, CASZ1, CAVIN1, CBLL1, CCBE1, CCDC15, CCDC150, CCDC181, CCDC47, CCDC59, CCDC6, CCDC61, CCDC85C, CCDC88A, CCDC97, CCM2, CCNDBP1, CCNG1, CCNG2, CCNL1, CCNYL1, CCPG1, CCT8, CCZ1, CCZ1B, CD180, CD1C, CD24, CD2AP, CD44, CD46, CD48, CD5, CD58, CD83, CD84, CDADC1, CDAN1, CDC14C, CDC16, CDC20B, CDC23, CDC42BPA, CDC42BPB, CDC42EP3, CDC42SE2, CDC73, CDCA2, CDH1, CDH20, CDK1, CDK7, CDK9, CDKAL1, CDKL1, CDKL2, CDKL5, CDS1, CDX2, CDYL, CEACAM5, CECR2, CELF1, CELF2, CENPF, CEP120, CEP128, CEP15, CEP350, CEP41, CEP57, CEP78, CEP85L, CEP97, CERT1, CES2, CFAP91, CFC1, CFL2, CFLAR, CGA, CGB1, CGB3, CGB5, CGB7, CGB8, CGN, CGNL1, CHCHD7, CHD1L, CHDH, CHML, CHMP4C, CIDEC, CILP2, CIMIP4, CINP, CIRBP, CKM, CKMT1A, CKMT1B, CLCC1, CLCN3, CLCNKA, CLCNKB, CLDN15, CLDN23, CLDN6, CLEC2B, CLEC7A, CLIC5, CLINT1, CLIP1, CLIP3, CLK4, CLN8, CLPB, CLPX, CLTA, CLYBL, CMC4, CMTM6, CNDP2, CNIH1, CNKSR3, CNN3, CNOT8, CNPY2, CNST, CNTN1, CNTROB, COA5, COBLL1, COG3, COG6, COL12A1, COL26A1, COL4A3, COL5A1, COMMD3-BMI1, COMMD4, COMMD7, COMMD8, COPB2, COQ10A, CORO1A, COX20, COX7B, COX7C, CPEB2, CPEB4, CPT2, CR2, CRAMP1, CREB1, CREBL2, CREBRF, CREM, CRIPT, CRISP1, CRLS1, CRYAB, CRYBG3, CRYGS, CSF1, CSF2RA, CSMD1, CSN1S1, CSNK1A1, CSNK1G1, CSNK1G3, CSNK2A1, CSPG4, CSTB, CTDSPL2, CTNNAL1, CTSB, CTSL, CTTN, CTTNBP2NL, CUL3, CUL4B, CUL5, CWC22, CXADR, CXCL10, CXCL2, CXCL8, CXCL9, CXCR3, CYB5A, CYBB, CYCS, CYFIP1, CYLC1, CYLD, CYP2C9, CYP2S1, CYP3A4, CYP3A5, CYRIA, CYSLTR1, DAAM1, DAAM2, DACH1, DAG1, DAZ1, DAZ2, DAZ3, DAZ4, DCAF5, DCAF8, DCDC1, DCHS2, DCLK2, DCLRE1B, DCLRE1C, DCPH1, DCTN4, DCTN5, DCUN1D1, DDAH1, DDX10, DDX3X, DDX3Y, DDX50, DDX59, DDX60L, DEFB114, DEFB123, DEFB132, DELE1, DENND10, DENND2C, DENND4C, DENND6B, DENR, DEPP1, DERA, DESI2, DEUP1, DGCR2, DGKI, DHRS9, DHRSX, DHX34, DIAPH1, DICER1, DIMT1, DIS3, DKK4, DLG1, DLGAP1, DLL1, DLST, DMRTB1, DMXL1, DMXL2, DNAH7, DNAJA1, DNAJA4, DNAJB9, DNAJC16, DNAJC4, DNAJC5, DNAJC9, DNM1L, DOCK5, DOCK9, DOK6, DOT1L, DPH6, DPYD, DRAM2, DRC11, DRC2, DRC5, DRC8, DSG3, DSP, DSTN, DTHD1, DTWD1, DTYMK, DUS3L, DUSP10, DUSP16, DUSP23, DUSP6, DUT, DYNC1I2, DYNC2I1, DYNLL1, DYNLT3, DYRK1A, E2F2, E2F3, ECHDC1, ECHDC2, ECM1, EDEM1, EDEM3, EDN3, EEIG1, EFCAB14, EFCAB6, EFCC1, EHBP1L1, EHD3, EHF, EI24, EID1, EIF1AD, EIF1AX, EIF2AK3, EIF3G, EIF3J, EIF4A2, EIF4E, EIF4G2, EIF5, ELF3, ELFN2, ELK3, ELL2, ELOVL6, ELP1, EMB, EMC2, EML2, EMP1, ENAH, ENAM, ENO1, ENTPD6, EPB41L1, EPB41L3, EPB42, EPG5, EPHB2, EPM2AIP1, EPN3, EPPK1, EPS15L1, EPS8, EPS8L2, EPSTI1, EPYC, ERAP2, ERBB3, ERBIN, ERC1, ERCC1, EREG, ERN2, ERO1A, ERP44, ERRFI1, ESPL1, ESR1, ESR2, ESRP1, ESS2, ESYT2, ETFBKMT, ETFRF1, ETV1, EVA1A, EVI5, EVPL, EXOC7, EXOG, EXTL1, EYS, EZH1, EZH2, EZR, F2R, FAAP20, FABP4, FAM107A, FAM107B, FAM111A, FAM120A, FAM135A, FAM13B, FAM153A, FAM162A, FAM168B, FAM171B, FAM174B, FAM177A1, FAM178B, FAM181B, FAM217B, FAM221A, FAM3C, FAM9B, FAR1, FARP1, FARSA, FASN, FBXL14, FBXL15, FBXL3, FBXL6, FBXO28, FBXO30, FBXO32, FBXO34, FBXO36, FBXO8, FBXO9, FBXW2, FBXW7, FCER1G, FCGR2A, FCHO2, FEM1B, FER, FER1L5, FES, FEZ1, FEZ2, FGD4, FGF13, FGF7, FGFR1OP2, FGFR4, FHL1, FIGNL1, FKBP4, FKBP5, FLI1, FLOT1, FLT1, FMC1-LUC7L2, FMR1, FNBP4, FNDC3A, FNDC3B, FNDC4, FOSL2, FOXA1, FOXF1, FOXN3, FOXO4, FOXP1, FOXP2, FRMD4B, FRMD6, FRY, FRYL, FSBP, FSD1, FTL, FUS, FUT1, FUT6, FUT9, GABRQ, GALNT1, GALNT15, GALNT3, GALNT4, GALR2, GAREM1, GARIN1A, GARNL3, GAS2L1, GAS7, GATA1, GBE1, GCLM, GEMIN4, GFAP, GFM1, GFRA1, GGCX, GGN, GIMAP2, GINS2, GIPC2, GJB2, GJB6, GK, GLIPR2, GLP1R, GLRA3, GLRX3, GLS, GLTP, GLUD1, GLUD2, GLUL, GLYATL1, GLYR1, GMCL1, GMCL2, GMEB1, GMNC, GNA11, GNAI1, GNAI3, GNAZ, GNB1L, GNB4, GNE, GNG12, GNG2, GNL1, GNL3, GNRH2, GOLM2, GOLT1B, GORASP1, GORASP2, GP1BB, GPANK1, GPATCH2, GPC3, GPM6B, GPN3, GPR174, GPR37, GPR45, GPRC5A, GPSM2, GPSM3, GPX5, GRB14, GRHL2, GRHL3, GRIA1, GRIA3, GRIK2, GRIPAP1, GRK3, GRK4, GRP, GRPEL1, GSK3B, GSN, GSR, GSTM4, GTF2A1L, GTF2A2, GTF2H1, GTF3C2, GTPBP1, GTSE1, GUCA1B, GUCY1A2, GUF1, GUK1, GULP1, GUSB, H2AC11, H2AC12, H2AC13, H2AC14, H2AC15, H2AC16, H2AC17, H2BC1, H2BC5, H4C1, H4C11, H4C12, H4C13, H4C14, H4C15, H4C16, H4C2, H4C3, H4C4, H4C5, H4C6, H4C8, H4C9, HABP4, HACE1, HAO1, HAX1, HBE1, HCFC1, HDAC10, HDIP1, HECTD1, HECTD2, HELZ2, HEMGN, HERC6, HERPUD1, HEXB, HEXIM1, HEY1, HGSNAT, HHEX, HIC1, HIC2, HIGD1A, HIGD1B, HIPK3, HIVEP1, HIVEP2, HLA-DOA, HLA-DQB1, HLF, HMCN2, HMGCLL1, HMGN4, HNF1B, HNF4A, HNMT, HNRNPA2B1, HNRNPH1, HNRNPH3, HNRNPR, HOOK1, HOOK3, HOPX, HOXA10, HOXA13, HOXC5, HP1BP3, HPGD, HPSE, HS3ST1, HS6ST2, HSBP1L1, HSDL2, HSF5, HSP90AA1, HSPA13, HSPA14, HSPA4, HSPA9, HSPB1, HSPB7, HSPD1, HSPE1-MOB4, HSPH1, HTATSF1, HTR1E, HTR6, HTR7, HYPK, ID4, IDI1, IDS, IER3IP1, IFI44L, IFIH1, IFIT1, IFRD1, IGFBP5, IGFBP7, IKBIP, IKBKB, IKBKG, IKZF1, IL11RA, IL12RB2, IL1RAP, IL1RAPL1, IL31RA, IL36A, IL36RN, IL37, IL6ST, IL7, IL9R, ILDR2, ING3, INMT, INO80B, INO80C, INPP4B, INSIG1, INTS3, INVS, IPMK, IQCC, IQCE, IQCH, IQGAP1, IRAK2, IRAK3, IRF6, IRGQ, ISCA1, ITGA1, ITGA2, ITGA4, ITGA9, ITGAD, ITGB1, ITGB2, ITGBL1, ITPR2, ITPRID1, ITPRID2, ITSN2, IVD, IVL, JAK2, JAK3, JKAMP, JMJD1C, JMJD7-PLA2G4B, JMY, JPH2, JPH3, JUN, KALRN, KANK2, KANSL3, KAT14, KAT6B, KBTBD11, KBTBD2, KBTBD8, KCNA10, KCNAB1, KCNIP3, KCNK10, KCNK15, KCNK6, KCNN3, KCNQ3, KCTD1, KCTD12, KCTD9, KDM1B, KDM8, KHDRBS1, KIF1A, KIF2A, KIF9, KIN, KIR2DL1, KIR2DL2, KIR2DL3, KIR2DL4, KIR2DS1, KIR2DS2, KIR2DS4, KIR3DL1, KIR3DL2, KLF1, KLF10, KLF4, KLF8, KLHDC8A, KLHL12, KLHL15, KLHL21, KLHL28, KLHL32, KLHL8, KLK7, KMT2E, KNG1, KPNA1, KPNA2, KPNA6, KRAS, KREMEN1, KRT33B, KRT37, KRT40, KRT6A, KRT6B, KRTAP1-1, KRTAP4-1, KRTDAP, LACTB, LACTB2, LAG3, LAMC3, LAMP2, LANCL1, LAP3, LARP1, LARP4, LARP4B, LASP1NB, LATS1, LATS2, LAYN, LCN12, LDB3, LEMD2, LEMD3, LEPROTL1, LGALS8, LHFPL3, LIMA1, LIMK1, LIMS1, LIMS3, LIMS4, LIN7C, LMLN, LMNA, LMNTD1, LMO2, LOC102724200, LOX, LPCAT2, LPIN1, LPIN2, LRATD1, LRATD2, LRBA, LRP11, LRP3, LRRC1, LRRC25, LRRC37A3, LRRC69, LRRC71, LRRC74BNL, LRRFIP1, LRRFIP2, LSM14A, LSM14B, LSM2, LTBP1, LTN1, LUC7L, LUC7L2, LYNX1, LYPLAL1, LZTFL1, M6PR, MACROD2, MAFB, MAGEA10, MAGI1, MAGI3, MAK, MAL2, MALT1, MAMDC2, MAN1A1, MANSC1, MAOA, MAOB, MAP3K20, MAP4, MAP7, MAP9, MAPK13, MAPK9, MAPKAP1, MARK2, MARK3, MATR3, MBNL1, MBTD1, MBTPS2, MCF2, MCM10, MCM5, MCM6, MCMBP, MCRIP2, MCTP2, MDFIC, MECP2, MED11, MEDAG, MEF2A, MEIOC, MEIS1, MESP2, MET, METAP2, METTL17, METTL26, METTL27, METTL6, METTL8, METTL9, MEX3C, MFAP3, MFSD1, MGST2, MICAL2, MICU3, MIMS1, MINDY2, MINDY4, MIOS, MIS18BP1, MLF1, MMADHC, MMD2, MMP19, MMP27, MMP3, MOB1A, MOB4, MOBP, MPHOSPH6, MPP7, MRAS, MREG, MRO, MRPL30, MRPL39, MRPS10, MRPS31, MRS2, MS4A6A, MS4A7, MSANTD3, MSI2, MT-CO2, MT-ND4, MT1H, MTERF4, MTF1, MTHFD1, MTMR2, MTMR9, MTNAP1, MTRF1L, MTURN, MUC4, MUC5AC, MUSTN1, MXRA7, MYBBP1A, MYBL1, MYF6, MYH1, MYL12A, MYLK3, MYO5B, MYO6, MYORG, MZF1, NAA20, NAA30, NAA50, NAALAD2, NAIP, NAMPT, NAP1L1, NAPSA, NBAS, NBPF20, NBPF4, NCBP2AS2, NCDN, NCF1, NCK1, NCKAP1, NCOA1, NCOA3, NCOR1, NDC1, NDFIP2, NDRG4, NDUFAF7, NDUFC1, NDUFS3, NECAP2, NEDD9, NEFH, NEMF, NENF, NES, NEXMIF, NFAT5, NFE2L1, NFIA, NFYA, NHSL1, NHSL2, NIFK, NIN, NINJ1, NIPA2, NIPAL2, NKTR, NLGN4Y, NLN, NLRP3, NLRP8, NME7, NMNAT2, NOTCH2, NOTUM, NOVA1, NOX5, NPAS3, NPBWR1, NPPA, NPTN, NR2F2, NR3C1, NR4A3, NRF1, NRXN2, NSD2, NSF, NSFL1C, NSMCE4A, NSUN6, NTAN1, NTN4, NTRK3, NUDCD2, NUDCD3, NUDT21, NUDT3, NUMA1, NUP98, NUTM2A, NUTM2B, NXPE3, OAS1, OAZ1, OAZ3, ODAD1, ODAD4, OGA, OLFML2A, OLIG3, OPA3, OR2A4, OR2L2, OR5L2, ORC3, ORC4, OSBP, OSBPL7, OSM, OSR1, OTUD1, OTUD4, OXR1, P2RY10, P2RY13, P4HB, PACRG, PAFAH1B2, PAFAH1B3, PAG1, PAH, PAIP1, PAK1IP1, PAK2, PALLD, PALM2AKAP2, PAM, PAM16, PANK3, PANX3, PAPOLA, PAPPA, PARD3, PARG, PARP4, PATE1, PATJ, PAX9, PBX1, PCDH1, PCDH10, PCDH20, PCDH9, PCDHB15, PCDHGB6, PCGF5, PCIF1, PCMT1, PCMTD1, PCMTD2, PCNA, PCYOX1, PDCD1LG2, PDCD2L, PDCL, PDE1C, PDE3A, PDE4D, PDE6C, PDE7A, PDHX, PDLIM3, PDZD2, PDZD8, PDZRN3, PEBP1, PELI1, PER1, PERM1, PERP, PET117, PEX1, PFKM, PGBD5, PGK1, PGLYRP2, PGM2, PGM3, PGS1, PHACTR2, PHACTR4, PHF11, PHF14, PHF20, PHF20L1, PHF21B, PHF23, PHF3, PHGR1, PHKB, PHLDA1, PHLDB2, PHTF1, PHYKPL, PI4KB, PIAS3, PICALM, PIDD1, PIGQ, PIGV, PIK3R4, PIKFYVE, PIP5K1A, PITHD1, PITX2, PIWIL2, PKLR, PLA2G12A, PLA2G4B, PLAGL1, PLAGL2, PLCB3, PLCXD2, PLD1, PLEKHB2, PLEKHM3, PLEKHS1, PLK2, PLOD2, PLPP5, PLS3, PLXDC2, PLXNA1, PLXNA4, PM20D2, PMAIP1, PML, PMP22, PNISR, PNMA1, PNMA2, PNN, PNPLA3, PNPLA8, POC1B-GALNT4, POLD3, POLI, POLR2A, POLR2B, POLR2D, POLRMT, POMGNT1, POMK, POPDC1, POSTN, POT1, PPFIA1, PPFIBP1, PPHLN1, PPIF, PPIP5K2, PPM1A, PPM1D, PPM1K, PPP1CB, PPP1R13L, PPP1R1B, PPP2R5E, PPP4R3B, PPP6R2, PPP6R3, PRAG1, PRB1, PRB4, PRDM1, PREPL, PRH1, PRIM1, PRKAB1, PRKAG2, PRKCH, PRKCSH, PRMT8, PRNP, PROX1, PRPSAP2, PRR15, PRR4, PRSS12, PRXL2B, PSD3, PSG9, PSIP1, PSMB2, PSMC2, PSMC6, PSMD1, PSME3, PSMG1, PTBP3, PTEN, PTGDR, PTGER3, PTGER4, PTGES3, PTK6, PTP4A2, PTPMT1, PTPN11, PTPN12, PTPN14, PTPRA, PTPRB, PTPRC, PTRHD1, PTS, PURA, PVR, PWWP2A, PXDN, PXDNL, PYROXD1, PYY, QSER1, QSOX1, QTRT2, R3HCC1L, RAB10, RAB11A, RAB11FIP2, RAB23, RAB24, RAB27B, RAB28, RAB38, RAB3GAP1, RAB3GAP2, RAB8B, RABEP1, RABL2A, RABL2B, RABL6, RAC3, RAD21L1, RAD51C, RAD54B, RAI1, RAI14, RANBP6, RANBP9, RAP1GDS1, RAP2A, RAP2C, RAPGEF2, RASA1, RASA4, RASA4B, RASGEF1C, RASGRP2, RASL12, RASSF6, RB1CC1, RBBP9, RBL2, RBM17, RBM25, RBM33, RBM34, RC3H1, RC3H2, RCHY1, RDH10, RECQL, RELCH, RELL1, RENBP, RERE, REST, RET, RETNLB, RETREG1, REV1, REV3L, RFC3, RFC5, RFK, RFX3, RFX4, RGL1, RGR, RHOB, RHOT1, RIC3, RIGI, RIMBP2, RIN2, RIOX2, RIPK4, RIT1, RLIG1, RNASEL, RND3, RNF11, RNF112, RNF128, RNF13, RNF144B, RNF145, RNF146, RNF207, RNF208, RNF214, RNF43, RNFT2, RNMT, RNPC3, ROCK1, ROR2, RORB, RPA2, RPAP2, RPH3AL, RPL36A, RPL36A-HNRNPH2, RPL8, RPRD2, RPS2, RPS24, RPS6KA3, RPS9, RPTN, RREB1, RRM2, RRP12, RRP15, RSAD2, RSRC1, RTCA, RUFY2, RUVBL1, RWDD4, RYR1, S100A8, S100A9, S100B, SACK1D, SALL3, SAMD10, SAMD14, SAMD9, SAMD9L, SAMSN1, SAP30BP, SAP30L, SARAF, SARDH, SASH1, SAT1, SBNO1, SBSPON, SC5D, SCAF11, SCAMP5, SCEL, SCGB3A1, SCLT1, SCN8A, SCNN1A, SCRN3, SDAD1, SDC2, SDC4, SDF4, SDHA, SDHC, SDR16C5, SEBOX, SEC11C, SEC22A, SEC22B, SEC23B, SEC24D, SEC31A, SEC63, SECISBP2, SEL1L2, SEL1L3, SELENOP, SEMA4G, SEPHS1, SEPSECS, SERF2, SERP2, SERPINA1, SERPINB1, SERPINB12, SERPINB13, SERPINB2, SERPINB3, SERPINB6, SERPINB9, SERTAD2, SESN3, SEZ6L, SF3B3, SFT2D3, SGSH, SH3PXD2A, SH3TC2, SHH, SHPK, SHROOM3, SIPA1L1, SIPA1L2, SIRPD, SIRPG, SKAP2, SKIL, SKP1, SLAIN1, SLAIN2, SLC11A1, SLC12A6, SLC15A4, SLC16A1, SLC16A11, SLC16A4, SLC1A4, SLC24A3, SLC25A1, SLC25A12, SLC25A14, SLC25A16, SLC25A3, SLC25A36, SLC25A43, SLC25A47, SLC27A4, SLC27A5, SLC29A4, SLC2A3, SLC2A5, SLC30A9, SLC35A3, SLC35B3, SLC35C1, SLC35E3, SLC35F3, SLC35F6, SLC35G1, SLC37A1, SLC38A2, SLC38A7, SLC44A3, SLC4A1AP, SLC4A4, SLC60A1, SLC67A2, SLC6A15, SLC6A20, SLC6A5, SLC6A8, SLC71A1, SLFN13, SLIT2, SLIT3, SLK, SLX4, SMAD1, SMAD2, SMAD5, SMAGP, SMC4, SMCHD1, SMDT1, SMIM13, SMIM14, SMPD1, SMR3A, SMR3B, SNAPC3, SNED1, SNRPA1, SNRPB, SNX1, SNX13, SNX16, SNX19, SNX2, SNX24, SNX3, SNX8, SNX9, SOAT1, SOCS5, SON, SORBS2, SOWAHC, SOX13, SOX6, SOX7, SP100, SP110, SP2, SP4, SPA17, SPACA4, SPAG1, SPAG9, SPART, SPATA13, SPATA18, SPATA24, SPEF2, SPHK2, SPIC, SPINK5, SPINK7, SPIRE1, SPIRE2, SPMIP2, SPOCK3, SPOPL, SPRING1, SPTAN1, SPTBN1, SPTLC1, SREK1IP1, SRF, SRGAP1, SRGAP2, SRP68, SRSF12, SRSF2, SSBP1, SSR3, SSTR5, SSUH2, SSX3, ST13, ST3GAL3, STAB1, STAG1, STARD10, STEAP4, STIM2, STIMATE, STIMATE-MUSTN1, STK24, STK26, STK35, STK38L, STK39, STN1, STON2, STRBP, STRN, STRN3, STX11, STX1B, STX3, STX6, STX7, STXBP1, STXBP4, SUB1, SUCLA2, SUCLG1, SUFU, SUN5, SUOX, SUPT7L, SV2B, SVOP, SVOPL, SWAP70, SYAP1, SYN1, SYNCRIP, SYNRG, SYPL2, SYT12, SYT16, SYT6, SYTL3, SYTL4, TAB3, TACSTD2, TAF13, TAF1C, TAF1D, TAF3, TAF9B, TAL1, TANC1, TANC2, TAOK1, TARDBP, TARS1, TARS2, TAS2R14, TAS2R3, TASOR, TAX1BP1, TBC1D15, TBC1D20, TBC1D22B, TBC1D30, TBC1D32, TBCD, TBX5, TCAF2, TCAIM, TCF4, TCHP, TCOF1, TCP1, TCP11L2, TEFM, TEK, TENT5A, TENT5C, TEP1, TES, TET2, TEX10, TEX2, TFAP2C, TFCP2L1, TFPI, TFRC, TGFBR1, THAP1, THBD, THRA, THRAP3, THRSP, THSD4, THY1, TIAL1, TIAM1, TIFA, TIGD4, TIMM17A, TIMM23, TIMM8B, TIMMDC1, TIMP3, TIPRL, TIRAP, TJP1, TJP2, TLE4, TLE5, TLK1, TLR10, TLR4, TM4SF1, TMCO1, TMCO5A, TMED7, TMED7-TICAM2, TMED8, TMEFF2, TMEM106B, TMEM108, TMEM127, TMEM161B, TMEM167A, TMEM178B, TMEM185B, TMEM232, TMEM43, TMEM45B, TMEM50A, TMEM50B, TMEM53, TMEM67, TMEM87A, TMEM94, TMEM97, TMF1, TMOD3, TMPRSS11B, TMTC1, TNFAIP8, TNFRSF10D, TNFRSF19, TNFSF10, TNK1, TNNT3, TNRC18, TNXB, TOB1, TOMM40, TOMM70, TOPORS, TOR1AIP1, TOR1AIP2, TP53BP1, TP53I11, TP53TG5, TP73, TPH1, TPK1, TPM3, TPM4, TPP2, TPPP, TPRKB, TPSAB1, TPSB2, TRA2B, TRABD, TRAPPC10, TRAPPC13, TRIB3, TRIM2, TRIM36, TRIM37, TRIM51, TRIM6, TRIM8, TRIP12, TRIQK, TRMT1L, TRPA1, TRPC4, TRPC4AP, TRPM1, TRPM5, TRPV1, TRPV6, TSPAN10, TSPAN17, TSPAN3, TSPAN6, TSPAN9, TSSK2, TTC17, TTC22, TTC3, TTC39C, TTC7A, TTC9, TUBB3, TUBB6, TUFT1, TUT1, TWF1, TXK, TXNDC9, TXNL4A, TXNL4B, TYMS, UACA, UBA6, UBAP2, UBAP2L, UBE2D1, UBE2E2, UBE2F, UBE2G1, UBE2G2, UBE2H, UBE2W, UBE3B, UBL3, UBL7, UBR1, UBR3, UBR5, UBXN4, UCHL5, UCK1, UFL1, UGCG, UGP2, UGT1A1, UGT1A10, UGT1A4, UGT1A6, UGT1A8, UGT1A9, UHMK1, ULBP1, ULBP2, ULK4, UNC50, UNC5B, UNG, UPB1, UPF2, UPF3B, USP31, USP34, USP38, USP48, USP53, UTP18, VAMP7, VAPA, VCPKMT, VGLL3, VHL, VIPR2, VN1R3, VNN1, VPS26A, VPS28, VPS36, VPS37A, VPS41, VPS4B, VPS54, VRTN, VSIG10L, VSX1, VTA1, VTN, WASL, WDFY2, WDR12, WDR3, WDR33, WDR37, WDR49, WDR72, WDR76, WDR77, WDR97, WEE1, WFDC3, WIPF2, WIPI1, WNT3, WNT6, WNT7B, WSB1, WSB2, WWC2, WWOX, WWP1, WWP2, WWTR1, XAF1, XRN1, YAP1, YES1, YIPF4, YIPF6, YKT6, YME1L1, YOD1, YTHDC1, YTHDF3, YWHAQ, YWHAZ, YY1AP1, ZAR1, ZBED2, ZBED3, ZBTB10, ZBTB2, ZBTB20, ZBTB35, ZBTB4, ZBTB42, ZBTB8A, ZC3H11A, ZC3H14, ZC3HAV1, ZC4H2, ZCCHC7, ZCCHC9, ZDHHC11, ZDHHC14, ZDHHC18, ZDHHC20, ZDHHC21, ZDHHC8, ZEB1, ZEB2, ZER1, ZFAND2A, ZFAND5, ZFHX2, ZFHX3, ZFTRAF1, ZG16B, ZHX1, ZKSCAN1, ZMAT3, ZMYM3, ZMYND11, ZMYND15, ZMYND8, ZNF10, ZNF101, ZNF117, ZNF135, ZNF138, ZNF148, ZNF165, ZNF175, ZNF177, ZNF180, ZNF197, ZNF20, ZNF213, ZNF224, ZNF24, ZNF257, ZNF274, ZNF277, ZNF287, ZNF326, ZNF365, ZNF384, ZNF41, ZNF414, ZNF416, ZNF420, ZNF507, ZNF529, ZNF530, ZNF551, ZNF557, ZNF559-ZNF177, ZNF562, ZNF563, ZNF578, ZNF597, ZNF598, ZNF607, ZNF609, ZNF615, ZNF628, ZNF646, ZNF668, ZNF678, ZNF7, ZNF71, ZNF740, ZNF75D, ZNF770, ZNF775, ZNF776, ZNF777, ZNF787, ZNF804A, ZNF836, ZNG1A, ZNG1B, ZNG1F, ZNHIT6, ZNRF1, ZZZ3
